Paper: PMC9847120
Source: Rummagene, which extracts columns of genes from supplementary tables. Genes are given as human symbols even where the study used another organism, and not in the table's order.

Column: 12967_2023_3874_MOESM6_ESM.xlsx-Foglio1-node1; 12967_2023_3874_MOESM6_ESM.xlsx-Foglio1-node2
Caption: correlate their co-expression. The analysis revealed a stronger correlation in PCa (Pearson correlation = 0.**6**)  Additional file 6. Functional association data documenting both physical and functional protein–protein interactions for FASN and FASN-related interactors. Data provide from STRING database and listed based on score
Genes (11): AASDHPPT, ACACA, ACACB, ACLY, ACSL1, FASN, MCAT, NR1H2, NR1H3, OLAH, SREBF1
